Gene lists read by software from the paper's tables and supplementary files (Rummagene). Names were converted to human gene symbols, whatever the organism studied; row order is not kept.

Genes (18): MMP23B, MMP12, MMP10, MMP9, MMP26, MMP2, MMP16, MMP3, MMP27, MMP28, MMP7, MMP15, MMP20, MMP24, MMP14, MMP13, MMP17, MMP8
Column: ORT-1745-3674-80-693.nxml--MMP
Caption: least 24 zinc-dependent endopeptidases capable of degrading practically all components of the extracellular matrix (**Table 1**)  The MMP family. Compiled from Hidalgo and Eckhardt (2001), Chakraborti et al. (2003), Pavlaki and Zucker (2003), Visse and Nagase (2003), Illman et al. (2006), Nagase et al. (2006), Pearce and Shively (2006). Stromelysin 3 is grouped with “other MMPs” since the enzyme has different properties from other stromelysins. Among the collagenous substrates for collagenases, bold numbers for collagens indicate strongest enzymatic activityMMP-1MMP-8MMP-13MMP-2MMP-9MMP-3MMP-10MMP-7MMP-26MMP-14MMP-15MMP-16MMP-17MMP-24MMP-25MMP-11MMP-12MMP-19MMP-20MMP-21MMP-23MMP-27MMP-28

Paper: PMC2823312
